Paper: PMC4166462 (part 1 of 2)
Source: Rummagene, which extracts columns of genes from supplementary tables. Genes are given as human symbols even where the study used another organism, and not in the table's order.

Column: pone.0107643.s013.xlsx-Blad1-Unnamed_1
Caption: 239/251 (95.2%) were correctly re-assigned to their respective C-signatures, thereby validating the classification method (**Table S7**)  Validation of the centroid classifier. Cross table comparing the original k.means groups (rows) for the tumors in an independent, publicly available dataset, consisting of malignant and borderline tumors, with the centroid classification for the same tumors (columns). The numbers represent number of tumors. Correlations between the C-signature classifications are highlighted in bold (diagonal). 251 tumors had an assigned k.means group. 239 of these (95.2%) were correctly re-assigned using nearest centroid classification.(XLSX)  Click here for additional data file
Genes (5): C6, C4A, C5, C3, C2

Column: pone.0107643.s007.xlsx-Blad3-Supporting_Table_S1
Caption: which 2,984 were upregulated and 2,960 were downregulated among the malignant tumors (figure 1, **Table S1**)  Deregulated genes. All significantly deregulated genes (n = 5,944) between malignant and benign ovarian tumors in the study cohort.(XLSX)  Click here for additional data file
Genes (884): ALDH1A1, FNDC1, KRTCAP2, GPHRA, TJP2, IL4R, C7orf25, DNM2, LAIR2, INAVA, HNRNPA1, CAPS2, FOXN2, TMEM167A, FGL2, PLAU, LRRC3, ZNF606, PIK3IP1, IPCEF1, CCDC9B, RPL23A, SMARCA1, SLC16A2, JAK2, TEF, RUVBL1, MAP3K6, TBCC, MFF, MT1G, ARL14EP, GIMAP2, PDLIM5, ENPP4, ZNF557, AVIL, ITGB7, RIPK2, ENO2, ZBTB45, MRPL2, ATP6V0E2, MTIF2, TBC1D13, CTIF, RNF38, SUSD2, CYBA, ZNF214, MFNG, TSPAN6, ZNF10, STRAP, GNA11, CHN2, SLC41A1, AK2, PYROXD2, UHRF1, ENY2, PRDX3, GRHPR, SON, KRTCAP3, POLR2A, RAB34, RPUSD1, BTF3L4, EDNRA, FANCB, RHNO1, PIGY, COX7A2, ICAM3, THOC3, MKLN1, DNMT1, VWA3A, RPS27L, CYP11A1, ARMC7, ARMCX1, SFT2D1, NAGLU, ARHGAP25, HADH, PPP4R1, CHMP1B, BBLN, RBM25, IRF1, EFTUD2, TMEM101, CAPN5, MVB12B, WDR97, SH3RF3, VAMP4, STAT5A, GNL3, SLF2, SALL2, SEMA3F, XPOT, GPI, SF3A3, TSPY1, SMS, LIME1, TIMM9, CRLS1, PHF6, TMEM65, RPL32, SLC25A44, JUP, MIMS1, FBXL6, SPG11, DKK3, PFDN6, RANGRF, FOXK1, TIAM2, SYDE2, IFI27L1, ATF6, PCF11, NFIL3, ATAD5, ARPC5, ZNF550, XPO5, RXRA, CEBPG, TMEM42, ZNF641, SEMA3C, ALOX5, TSLIG2, PIN4, TIMM23, FBXL2, CHD6, ATP2C1, EMP3, PLEKHA7, CXXC5, MON2, MYLK, NUDT11, SBK1, ZCCHC7, POMGNT2, PEX6, PSMF1, MASTL, C1S, APOO, DDX17, RAB11FIP2, NDFIP1, RPN2, TYROBP, FANCG, STK10, PCBD1, DAAM1, SLC25A17, VCF2, GSE1, TARS2, MOB1A, DCAF8, HSD11B2, BRD3OS, PRICKLE1, PYGB, PDIA6, PHACTR2, DENND6A, NCOA1, ECPAS, SPP1, OPN3, NADSYN1, PTGR3, CCDC198, LTBP3, WTIP, RAB32, TBC1D7, CALCOCO1, MAD2L2, PELI1, AP1B1, OSBPL10, ZNF35, CSRNP3, SDHB, PSMA4, KTI12, POLR2E, TENT5A, ZNF408, PABPC1, RAB8A, KRAS, P4HB, TARDBP, SLC26A6, UBE2T, ANAPC13, KLC1, URI1, IFT57, AGO2, ILK, ANTKMT, TKFC, PRTFDC1, MTO1, EEF1E1, BAMBI, GASK1B, APOBEC3C, KIF1B, CENPW, ZFR, CAPN6, EDARADD, PDGFRA, TGS1, TCFL5, PCGF1, CCNA2, MRFAP1L1, AGRN, CHKB, CZIB, LY6H, SLC7A1, PSMA6, COQ10B, ICOSLG, WASF3, CMSS1, HSPA14, AKAP12, RIF1, PAXBP1, ZKSCAN1, TFPI, SEMA6A, POP4, AHDC1, YTHDF1, TCIM, PLD6, PLAGL2, CALM3, VOPP1, NMNAT3, KHDC1, HS3ST3A1, SPC25, ACER3, CDCA7, NLGN2, MRPL33, DAAM2, COL16A1, RGS17, SLC25A37, RFC2, CLDN23, MAP2K5, IRAK1, HAPSTR1, RPS17, ADAM17, CDR2, PARM1, UFSP2, S100A9, RAE1, GK5, HMGN1, ST6GALNAC3, DOP1A, SLC36A1, WSB2, PANK2, SLC4A1AP, AURKA, NR3C1, MXRA5, MOCOS, ZNHIT3, DIP2A, CHST10, ABHD17C, TMEM54, TMEM268, LIN9, ATP2A2, SULF2, LRP8, CNTNAP1, H4C3, NRP1, COPRS, ICE2, ARMH4, CAMK1G, RWDD4, TESK2, NPHP3, ST3GAL3, CD86, LRRC1, TLK1, LTA4H, MSANTD4, RUNDC3B, MCRS1, FABP5, ZFAND2B, ACTL6A, ZNF624, NR1D2, WDR81, IMP4, NDC80, STK11, B3GLCT, HSD17B10, SULT1A2, NEK1, PLAGL1, EIF4A2, GLCE, SLC16A9, NDUFAF7, ANKRD27, DUS1L, CAMSAP1, ODC1, CTSA, ADCK2, CCZ1B, SH3KBP1, PARP12, KLHDC8B, TP53BP2, BZW2, CD14, CLIP3, WNK3, NEIL2, ASPSCR1, SUPV3L1, NCAPD3, ATN1, CALML5, MRPS17, SH3PXD2A, STIM1, SPATA13, KLHDC2, RRP7A, GPRASP3, M6PR, LUC7L3, SMYD4, ADRM1, ANXA2, CHFR, PIAS2, ACOT13, FAM8A1, STAMBPL1, ATG4B, TMEM205, AP3S1, DENND2C, ADAM19, CDH3, EMC3, CCL3L1, SPTAN1, SCFD2, DSTYK, HOXC6, COLGALT1, CDCA5, RCOR3, DDIAS, PAFAH1B2, HM13, TIMM17B, KGD4, PCM1, HECTD2, PAG1, CREB5, GLI3, TSHZ3, CTDP1, ZNF23, ANKMY2, RALGAPB, HSPB1, LOC730098, ATP5PD, CBR4, VDAC1, PCBP4, SLC24A1, PARP16, SUGP1, LMO4, STX8, PLXND1, COX10, MTERF3, COQ8A, PHF19, ADPRM, TIMP2, MRPL48, PPM1M, NAPEPLD, TSPAN9, KBTBD6, DDHD2, NUDT3, CCNC, HMGA1, EHD2, NCKIPSD, TCERG1, SLC39A11, OSGIN2, PHGDH, JTB, PTTG1, SP4, RAB2B, ENSA, FNDC4, FBXW9, HSD3B7, PFKFB3, CLIP2, NUS1, ALG6, ARL1, COXFA4L2, DEK, TARS1, PRSS8, FAM13B, NKX3-1, ALB, APPBP2, PGM2L1, PIGT, NDUFV2, KANSL3, SEC22C, CPLANE2, TCF19, GRK5, SMG7, SMC4, GALNT12, MRFAP1, CAPRIN2, KIF11, SNX13, HINT3, FAM241B, CDCA7L, RNF10, NMB, BCAP29, ALDH1A3, TAF13, BEX1, PLGRKT, ETNK2, LMBRD1, FEZ2, HMBS, NUPR1, PPP1R14B, DNAAF4, SRI, LPAR5, TBCD, ZNF45, CCAR2, PGD, SNX21, CKAP2, TAPT1, CCT3, DLD, HSPB2, ALG10B, ZKSCAN2, ELP6, TRIP10, CPAP, DNAAF9, COL23A1, C3orf38, NUP107, TAP1, TNS3, ADORA1, NIPSNAP1, RWDD1, CPT2, RNF115, GLG1, TUBG2, RIT1, SRSF4, RAD51AP1, NEXN, COLQ, CASP6, MAGED1, MFSD6, GCHFR, SCAMP3, TYW2, ZGPAT, INF2, TEX2, AGPS, FLVCR2, ADIRF, PCCA, CTSK, CYGB, ERLIN2, UBQLN2, INTU, ITM2A, USP46, RBM12, SLC1A3, MRPL47, HDGF, CCL28, UNC119B, COPS8, ECT2, CLEC11A, DDR1, TTC3, RNPEPL1, ZNHIT6, TMED1, PRC1, PTGFRN, CFAP300, NUDT21, CMBL, BICRAL, MRPL23, PSMB5, HPSE, BBX, NDUFA7, ABLIM1, PPT2, CDK20, SQLE, GLRX3, BMP1, BAG6, PLK4, GOLT1B, NFE2L2, ACAD11, SUPT6H, E2F3, ABCA9, HNRNPAB, MAPK3, ETS2, PRKACB, ELP3, ARF1, ISCA1, ZNF407, STXBP6, DNAJC30, LEPR, DPP4, RNF170, ATOSA, P3H2, ZNF500, UBE3A, SERPINA1, PTGES2, RPL23, OPTN, POC1A, MGP, GINS3, DNA2, GADD45GIP1, TVP23B, UQCR10, LPIN1, TUBG1, ZNF428, THUMPD1, FAM53A, ARL17B, ANKFY1, CENPN, MRPS14, KMT5A, PHACTR4, EPB41L1, S100A8, ANP32A, RPL15, STRBP, ARMC8, SEC62, CHCHD3, TADA2A, CTNNAL1, PPID, TIGD2, TUBA1C, ZBTB7B, NRDE2, RPL34, C21orf91, NTN4, CCDC43, REV1, HMGCR, SF3B6, ASAP2, CBR3, MARK2, RRP12, OTULIN, IFI30, TBC1D19, PDCD10, PCSK7, AVL9, TMEM64, ZNF442, PKP4, SYN1, KLF2, SYNPO2, ENPP1, FIRRM, GGA2, H4C14, SFTPD, ZNF785, MNS1, APH1A, CYB5R2, ABHD12, MRPL34, ZNF324, NCBP1, TBC1D4, ATP1B3, CRIP2, UQCC3, PELI2, TERF2, CX3CR1, ISG15, TSPAN17, SLX4, GPSM3, TSPYL1, SPPL3, IMPACT, RSBN1, ATRX, GLIS3, CCPG1, ME2, FOXRED1, AQP11, TOX2, MDFIC, CEP112, GPRASP2, KRIT1, SLC25A24, SMIM29, VPS11, CENPF, RABL3, DCP1A, SRPK2, DCAF11, SMIM7, RACGAP1, NAPRT, TTK, TOMM5, SLC37A1, GOLGA1, POR, VAV3, SUGP2, CITED2, ARHGAP22, CRY2, SPINT2, SDC1, DIXDC1, SLC25A40, YWHAH, EMC6, CTSD, TCF4, SAP18, SIAE, ALK, UBA1, RFXANK, CCDC121, FERMT2, FNDC3A, MXD4, AIF1, MBD5, IFI27L2, HBEGF, CHST3, DHFR, PHKB, BPNT2, POLQ, STC1, PRR13, AURKAIP1, PSD3, ZKSCAN7, ATL1, MIB2, GGCX, BLTP3A, EVA1B, RGL4, NT5DC1, DUT, LST1, C1orf74, MEGF8, PMS2, SPIN1, KIAA0232, DCAF17, TTLL4, MRPL13, ADCY9, MSN, ZNF296, SEC31A, FKBP14, ZFP82, SIGIRR, SSBP3, LSM12, BACH2, CLCN6, ZCCHC14, RPE, CTDSP1, MZT1, SLC23A2, NUDCD3, SLC33A1, SPCS3, POLD1, HDAC7, PKIG, CNTLN, SCO2, GLRX2, UBE2G1, UQCRQ, COPG1, COX6C, CHST7, TRIM68, ACKR3, PFDN5, MT1A, TECR, ATM, FBXO4, RASSF4, LOX, ARPC2, RER1, RGS19, DYNC2LI1, CDC20, DHRS4L2, JPT1, BEX4, CSNK2A2, BCL7B, PLEK, PSMD2, ANG, NSMCE2, ZNF112, LAT2, CLN5, BOLA2, ZNF543, ZBTB42, ENDOD1, GTF2F1, CLIP4, HERC1, SLC25A46, PTCD2, DNAAF5, LARP1B, CLEC16A, MCM10, NUFIP1, OCIAD1, THAP7, PGAP1, MYO9B, MTX1, PKN1, FZD7, ARHGDIB, KCTD2, ZYX, MATCAP2, PDSS1, KAT2B, FBXL3, CXCL16, TNC, TNFRSF4, BABAM1, ENG, EPCAM, TMPO, SNRPF, UFC1, FADD, U2SURP, APMAP, TNFSF13B, ASPM, TCP11L1, SKP2, ARMC2, STX7, RPA3, C19orf53, ZNF605, TMEM50B

Column: pone.0107643.s007.xlsx-Blad3-Unnamed_3
Genes (865): GEMIN6, NR2F6, PPP1R3E, PLSCR1, GBA1, MDP1, RTL6, ZNF420, FLRT2, SPTY2D1, GTF3A, YPEL3, TP53I3, SDF2, SERPINB8, FAT4, EPHA2, DRAP1, MYG1, TEKT1, EIF3L, BEND3, DLG3, EXOSC5, RFC1, CSTF2T, DNAJC9, C2, RWDD3, COG3, SCARB2, RBBP4, SNRNP200, BACC1, DUSP2, UBQLN1, PDCD6, RPP25L, TAF1C, MRPL44, THBS4, FBXO45, STARD3NL, RECK, ZSCAN2, FBXW7, ZBTB46, RABL2A, ZNF248, TCTN3, B3GNT2, HPS5, SMOC2, ZNF25, FAM53C, BACE1, TCEAL1, BSDC1, FYN, IMPDH2, METRNL, SPMIP6, CSNK2A1, CGGBP1, GAA, CEP162, ITPK1, MED27, C8orf58, ADGRG2, TAF8, GNPTG, ABCF2, MATR3, GSPT1, PRR3, SMG5, PARP6, TMEM67, RNASEH2C, EIF4E3, SPI1, LEPROT, LYAR, TFB1M, NOTCH1, PDE7B, GJB2, PURG, ELF2, PHLPP2, SARM1, CST7, FYB1, ZNF451, SERGEF, SAFB2, UCHL5, ABL1, TEX9, EPRS1, RBM5, EIF3B, SUCLG1, TAF15, KIAA1328, MYL9, UPF3A, N4BP2L1, LBR, C19orf25, ZSCAN12, TOP6BL, CTSC, DGAT1, ABHD2, TMEM14B, ZNF484, CEP290, CAMLG, EID2B, LRRC8D, ST3GAL4, ABCC9, VSTM4, MRPL12, GSK3B, PRRT1, ARB2A, NUP93, SKIL, SPOUT1, USP15, ITSN1, ID2, RPL12, DPYSL3, CX3CL1, ATG4D, PRKAG1, ACOT9, VEZF1, SPC24, YWHAZ, UGGT1, DHCR7, CSTF2, FAM86B1, ZBED8L, SLC25A5, RMC1, COX17, EPCAM, PAX8, TSPAN14, NUP37, NFE2L1, RABGEF1, RNF24, CDH6, CDV3, TEX30, PRKCI, SPIN3, DPH3, ALG13, TBCCD1, OPLAH, TMEM18, TPM3, SYPL1, PRR32, BCAS4, CEP83, SRSF8, FHIP1B, TACC1, CCDC102A, FOXJ2, FBXO28, EEF1AKMT3, BOP1, ICA1, PFN1, TMEM165, PFKL, ETV4, ZCRB1, KIF5B, SERPINA3, TUSC3, VRK2, TPM4, DNAJC27, B3GALT4, CORO2A, CYB5R4, RGCC, SERBP1, NEBL, KMT2A, CD247, AKAP13, SOCS2, CCNB1, SLF2, HLCS, RPS9, IL17D, MGST2, ZDHHC13, NDUFA6, ADGRA2, MRPS23, CDK5RAP1, TTI1, KLHDC4, SETDB2, GMCL1, MPRIP, DEAF1, SMC2, NBPF14, RPUSD3, POLR3GL, LRRCC1, FAM107B, DUSP22, SRSF1, FLAD1, DECR2, AP5M1, ILF2, EBP, LETMD1, CDCA4, EAF1, SLC75A1, VWA5A, AGPAT2, ALMS1, GOSR2, KLHL21, SGPP2, NUDT14, H3-3A, PPP2CB, RPS6KB1, LCLAT1, USP36, BCAT1, CASC3, TMEM51, LGMN, ZEB2, THYN1, TCEA3, RPS6KA3, MRPL55, TMEM164, TGFBI, CDO1, SPAG9, CNKSR3, RGL1, METAP2, STEAP1, STK17B, TRIM5, ZNF664, AQP12B, SULT1A3, PEG3, JADE2, STN1, SAMD10, HTR1E, IRF2BP2, FBXO33, LTB, STX3, MIGA1, RABEP1, TPMT, CS, CHPF, USP54, PDK4, HACD1, COPB2, CDK12, MRPL14, CWF19L2, BRWD1, HTRA1, NAP1L3, RASA1, ZC3H15, DYRK3, CCDC66, MYO5A, ASMTL, SMIM14, TTL, DENND4C, CD93, UBE2Q1, NMT2, PLAUR, REEP5, DNAJA4, HSPA4, CCDC15, SEC24C, SNF8, MAPK6, CYTH4, SMAP1, SGK1, LIAS, FIBP, FCHSD2, PDS5B, B4GALT3, MRPS15, TRIP13, UROD, HAUS4, UBXN8, HROB, CYP1B1, AFTPH, SERTAD1, CKLF, SSR4, SLX9, ATXN3, DSC2, DIPK2A, SLC22A4, STMN3, SNRPB, TBCE, PGM5, ACSL5, CSRP2, HUWE1, ARL5A, PRXL2B, CCDC93, NDUFB3, MMAB, FBXO31, GUK1, EPM2A, UBE3D, TSPYL4, OCRL, TATDN3, NOTCH3, CUL2, OVGP1, BABAM1, ADD1, RBMX, SUSD1, NFIX, MOB3B, RHBDD2, ZFYVE16, ANKRA2, FAAP100, UBE2R2, EVL, RCC2, ISG20, RIPOR2, MKNK2, ATP6V1A, MGARP, LYRM1, DMXL2, ZNF784, MMUT, HEBP1, IRF7, ADIPOR1, RPL29, THAP10, ETNK1, RBP7, MRPL19, LRFN3, RGMB, MX2, GPHRB, PSMB4, DNAH2, TRIM27, ZFP1, MS4A7, B3GNT8, TWF1, SLC20A1, POP7, SLITRK4, AKIP1, CKMT2, ARID3A, DHX38, ZNF746, CDAN1, PHC2, RBM43, TRIM47, ABRACL, FDPS, OGFRL1, COMMD2, PBXIP1, CIB2, IDI1, SPOP, ZDHHC24, SUV39H1, TBL1X, FBXL5, NFAT5, TRMT10B, HLA-DRB1, TUBB2B, CAP1, XYLT2, TRERF1, NMRK1, ATG16L1, DTX3L, FASTKD4, IER5L, PDGFB, ZC3H10, RAB11FIP5, MIPOL1, SERTAD3, ARFGAP1, KIF15, ATP8B2, BCAS2, PRCC, ZNF69, CCDC120, BCL3, AGO3, SCAND1, CCDC97, PPP2R5A, KIF23, MEIS3, TMEM185A, LILRB4, CENPL, MFSD1, PSMD14, TPST2, DHRS4, ZNF699, MAP7, CLIC3, MSH3, DORIP1, LSM2, EPHX4, YWHAB, STXBP5, TNFAIP2, NIPA1, PROS1, DVL1, MAP4K1, IKBKE, YARS2, LRRC42, CAPN1, PRIM1, PMM2, GFPT1, PPA1, MAMLD1, ZMIZ1, RNFT2, ARHGAP30, CYB5D1, BTBD7, MS4A6A, BUB3, TTF2, CCSER2, SENP5, CD2, SIMC1, TMEM259, CEMIP2, MIF, ATP11B, DRC4, RASL11B, TMEM208, GRB2, RPP38, EZH2, ZNF181, HOXB2, PPWD1, CSNK2A3, ZNF337, CTR9, USP22, PPP1R3F, DBI, GPM6A, CADPS2, YIPF4, FRAT2, TPI1, HERC2, S100A11, LAPTM4A, MRPL9, APEX2, SEC22C, COX6B1, SOCS3, LYPD6, TSEN15, COX5B, RRAGA, OXR1, LRRC58, WDR48, NDUFA12, ATF2, EPDR1, LPCAT3, PSAT1, HNRNPH3, PPP6C, ZNF773, TMEM255A, TRIM35, KLHL5, TSLIG1, PSMA1, RAMP2, PLEKHG4, CCDC124, NKTR, MFHAS1, CYBC1, RTCA, SCNM1, MAGEE1, DNTTIP1, SDC4, ORC3, NDUFB7, ATF6B, CSRP1, PAM, EIF1, LZTR1, NDUFB9, ST6GALNAC4, REST, DNAL1, ELMOD2, FZD4, NUDT2, PCDH7, SLC16A3, ABCF3, EIF2S3, SERPINB6, GABPA, MAFF, EDF1, F8, LAMB2, LY86, CDK2, ARHGEF12, PNPO, ISY1, CCDC34, FAM161A, TPT1, CRTAP, LMNB1, PPIAL4A, ELF3, MGRN1, CD46, FEN1, TNFRSF21, GADD45G, PAQR4, SCYL2, KCNMA1, HEXD, CENPE, SERINC1, MTFP1, VAMP5, RHOBTB1, CCDC3, RPL37A, KIF27, CDCP1, GAS7, C12orf57, CHI3L1, IL13RA1, TYRO3, CENPB, ANAPC4, HAVCR2, CES2, EHD1, FCER1G, NUP155, SMUG1, TFPT, ARSG, TOX4, DOCK2, PIGO, TTC13, POLR2H, IFIH1, MAT2B, GTSE1, EZR, ACAP2, MLF1, COL6A3, DNAJC1, PRKCD, BUB1B, GOLIM4, RNF123, UBAP2, SIRAL1, SYK, ITGA3, DCLRE1A, ZNF415, JAG2, CHPT1, GMPR2, PON2, SLC25A26, TMEM158, NELFE, SAT2, CMKLR2, BRK1, CLN3, METTL13, NACC1, WIPI1, SLC35H1, SMARCB1, LAMP3, PPDPF, HAT1, RHOBTB2, ZNF18, GSTM2, MXI1, ASH2L, TOMM40, JMY, TIMM29, GOSR1, TMEM62, FAM13B, AKTIP, MICOS10, C19orf33, CALD1, RPL36A, DEFB116, GSPT2, DSCC1, WDR19, TENT2, RO60, SBNO1, ANGEL1, BIVM, PPFIA1, RING1, LIX1L, PDE8A, UBE2L3, ZFP90, LYST, CDK9, L3MBTL3, CDC42, LSM14A, POU6F1, CD53, CDC7, EFEMP1, ELOC, HIBCH, NCR3LG1, PSME1, SMURF1, NR2C2AP, WFDC2, AJAP1, DCTN4, HES6, PTPN4, CCSAP, CCDC25, IMPDH1, FYCO1, PCID2, C5orf34, HACD2, SEC61G, HLF, VARS2, TTYH3, CENPV, PRMT2, AKT1, SHROOM2, MCUR1, POTEF, SGSM1, C1orf54, MAP7D1, RNF20, PRRT2, SRPK1, MTMR10, TDG, DBNL, LBH, CTHRC1, RPH3AL, DENND2D, NRIP3, SGSM2, CAAP1, CAPG, CHCHD6, PEBP1, RNASEL, TMEM200A, ROBO1, COLEC11, ATP5PF, NOP10, PGAM4, HLA-A, GABARAPL1, ASNS, ACSL3, IMPA2, HTATIP2, CERS2, TIMELESS, F2RL1, ARL4A, COMMD9, DAZAP1, EPHX2, ABHD6, TCEAL2, CXCR4, PHF12, ANXA6, ARMC10, MRPL57, PNMA1, ZNF75D, TSPAN5, ERMAP, TOMM40L, HTRA4, POSTN, CAMK2N1, LNPEP, TTLL3, ZNF32, EIF5A2, HNRNPLL, AZI2, MRPS33, RANBP1, CD2AP, SYTL4, ZDHHC1, PECAM1, DPAGT1, FSAF1, CHST15, GALE, MAP2K1, USO1, PPP2R1B, RCBTB2, CLCC1, E2F5, ZNF518A, TRIM37, STC2, CAMSAP2, NID1, TIMM10B, BIRC3, APLP1, TRANK1, MEGF9, CAV1, CFAP97, MED8, PSMA3, SCRN3, PPP1R13B, BAZ1A, STK4, VWA8, UBFD1, MPC1, ZNF672, HS3ST1, UIMC1, CEP19, SLC12A9, LRR1, GOPC, GOT1, BRD1, KANK2, ARL5B, VPS33A, CRABP2, LYRM7, NSUN2, HIGD1A, NMI, RPL8, CLK1, UQCRC1, TMEM69, RORA, SLC41A2, CADPS, FASN, FKRP

Column: pone.0107643.s007.xlsx-Blad3-Unnamed_6
Genes (800): STAT5B, MANBAL, GSTM1, TNRC6B, ARF6, RPL10A, MBNL2, FANCD2, SHARPIN, IL6ST, GALC, UBL4A, SPRTN, ZYG11B, S100A4, WDR33, TMEM184B, NQO1, CDKL3, ZNF583, CHD9, AGFG1, SETBP1, CDC42EP2, ANKS1B, TGFB1I1, LRFN4, MAN2B2, ZSCAN18, PIBF1, PEX13, LGALSL, NRBP2, ATP5MC1, OGT, NUDT16, CARD11, TCF12, CIRBP, HOMER2, MRPL42, KLHL20, DNM1L, SLCO2A1, A4GALT, RAB3IP, ARL4C, STIP1, ARAP3, BCL2L2, MAPK1, CAVIN1, H2AZ1, PRXL2A, DOCK11, ZSCAN26, GAB1, SNRPN, HGS, FGD1, XPC, KIRREL1, UBR3, C6orf136, ACAT2, DSTYK, RHBDF2, CASP7, MINDY3, SRPX, TMEM47, CHTF18, TEAD4, HERPUD2, POMGNT1, RPL21, PTPN2, PODN, CCT6B, NDUFAF6, PFKFB4, SLC16A10, ALYREF, CCL2, DDX24, TCEAL9, SLC25A19, PCK2, SYNE2, SHC2, ITGB3BP, SLC4A2, HCLS1, ESYT2, NPC2, HSP90AB1, ANKRD33, GCNT2, NXN, DET1, NDUFAB1, LETM1, SLC2A1, IRF9, NAXE, SMYD2, PLEKHN1, HSPA2, SCML1, PXDN, CYTIP, AP3S2, STT3B, TRO, ZNG1E, GLYCTK, NUDT5, TBXAS1, SORD, MRPS30, DCAF16, FAM156B, CHCHD10, AMN1, BOLA3, GATAD2A, SEC24B, SNX10, ABITRAM, RPS23, ATXN7L2, TBL1XR1, VRK1, MYH10, RAD23A, TMEM63B, MRPS7, URGCP, S1PR4, MCM2, AHNAK, SESN1, AMFR, INPP5B, TSLIG3A, CTSF, PREPL, UXT, S1PR1, DNMT3B, ZPR1, IL11, HMGB2, STX12, MANEA, CIAO1, SDHC, WDR45B, ARHGAP4, ANXA5, PROK1, BHLHE40, GPN2, H3-3B, RGS5, VAT1, CCNG2, FCGR2B, MICAL1, DDRGK1, MRPS22, ING2, C1orf122, PALM, PSMA5, PER2, COMMD7, TACC2, RBP1, MID1, CSTB, MPDZ, EMP1, ADA, RFWD3, SRRM2, CDK10, ATP9B, CCDC167, RPS6KA5, UBXN2A, PHC3, PTGR2, TMC6, NFKBIE, PAPSS1, AKAP17A, RSL24D1, RAD51D, NRBF2, FASTKD5, DENND4B, SIX5, COL15A1, NFIA, ANO6, SLC67A2, DRC9, KIAA1958, PABPC5, DHTKD1, EEF1AKMT1, F8A1, EFNB2, GSDMB, PREX1, PINK1, SF3A2, NSDHL, AIG1, POLR2J3, VPS29, ZDHHC5, NOP2, PDHA1, ALKBH6, PRKAG2, GPSM1, ALDH9A1, ENTPD1, NSRP1, WWOX, YBX1, B4GALT5, FAABTP, MAF, GDAP2, H2AC19, CSNK1E, GGCT, SPTBN1, RNF19B, DENND4A, CBY1, MMD, MTMR14, RBM28, SMARCA4, TAF7, APOC1, OAS2, DOCK10, CRB3, AGR3, DUSP10, ERLIN1, IGBP1, PATJ, AFF1, CCDC106, LRRC45, CRACR2B, CROCC, TMEM147, WWC1, BUD23, IGFBP7, PLXNB2, STAT1, IER5, PLXNA1, DENND11, AP2B1, C12orf43, BLOC1S5, PPP1R16B, HCN4, MRE11, ZNF549, RHOT1, ARMCX3, SDF2L1, VSNL1, CFAP74, APH1B, RPLP1, SNTB1, TATDN1, NFKBIB, EFHD1, ANGPT1, DCN, TMEM245, ESPNL, ARHGAP18, SEC23B, ZMYND15, SCARB1, CCDC18, ZC3HAV1, RITA1, EGFLAM, WDR5B, SLC35B4, ECE2, MIMS2, KIF7, UCP2, CREBBP, TMEM160, ZNF566, MED17, DFFA, VPS37B, GPR84, SEZ6L2, SLC7A7, SLC43A2, C3orf62, CLDND1, GSDME, ARL6IP6, HK2, SPAG4, IGFBP5, QSOX1, RDH13, SSBP2, TMEM248, COX8A, EPOR, EIF3F, SLC35G2, ADGRE2, DDX42, CLN6, PLLP, CFAP206, TNFRSF6B, FERMT1, EIF5B, NFE2L3, IKZF4, TMUB1, SLC3A2, MCFD2, KLHL29, SPAG7, WDR12, RAB40B, PLCB1, BLZF1, HNRNPA3, RYK, ZNF106, MZF1, ZNF263, ZNF254, KLF13, COMTD1, SOD2, ECI1, IRF6, SLC25A16, MFN1, AAGAB, AFG3L2, ADRA2B, ENC1, MRPL58, PDCD4, ELMO1, OIP5, IFRD2, TTC39C, SNRNP27, BEND5, RAB33B, ANKRD39, KATNAL1, STMN1, ZNF227, FURIN, MYORG, CHD7, RENBP, RPS4X, GNPTAB, UNC93B1, FAM114A1, SAMD8, UQCRFS1, ACSM3, CKS2, TNFAIP1, TSPAN7, INO80C, ADD3, SBF2, RBPMS, KCNMB3, ATXN1, MRPL11, PTPN6, ATG9A, CLEC2D, NLRX1, COL6A1, SMARCA2, ZNHIT1, PCSK5, IFI6, VAV1, TRAPPC6B, ISCU, SLC6A9, SVIL, SCAF8, SPRYD3, BCL10, ADAP2, PCDH17, GAPDH, RBSN, C11orf58, TAF5L, SLC35F6, VKORC1L1, HOOK1, NUP205, PTS, TERF1, CYB5R5, DCAF5, SLC2A5, IL18BP, PNMA8A, EVA1A, APOBEC3G, VEGFA, LANCL2, CYB5R1, KIZ, MRPL51, IPO8, DHRS12, TUBA1C, PARD6B, TNFRSF12A, RAMAC, ATP5MK, FBP1, AUTS2, AIM2, PCGF6, IWS1, PPP1R3C, IRS2, HEBP2, MCM3, IBTK, ADNP2, THAP6, COMT, CBLN3, EPSTI1, BCL2A1, C1QA, SWSAP1, TEN1, SIRT1, TYMS, ARHGEF10L, TATDN2, NEU1, ENO1, ADH5, IFNLR1, CORO1B, ATG101, TRIQK, NAA10, ST3GAL1, KANK1, MLYCD, DESI1, FTO, ZDHHC23, IGSF8, NHERF1, PROSER1, C2orf42, NISCH, PRDX1, RPS6KB2, PTBP3, RPRD2, BRF2, PIF1, ARHGAP28, TARBP1, ZMAT3, H2AJ, PAQR7, CCT6A, ATG3, CRADD, NMT1, NANS, AP2A2, ARHGAP24, HSBP1, SEC63, SLC7A6, CAND2, USP39, ANGPT2, HPF1, TM4SF1, DIS3, GMDS, CCNF, BCLAF1, LAPTM4B, TAPBPL, NFIC, BPNT1, C5orf22, PARP14, DOP1B, GSDMD, C15orf40, PDCL3, PARP9, ZNF160, S100A6, NOP53, KAT8, EHBP1, MEA1, TRIP11, MLKL, SOCS5, THOC6, MFAP1, PGK1, CACFD1, NUDT1, ITGB2, METTL21A, ZNF26, HTT, NDRG1, DAP3, NDUFAF5, COMMD4, MED16, CEP57L1, PLAAT3, ADAP1, ACOX1, LIF, MAPK13, UPP1, INCA1, PDCD7, EEF2, EXT2, SMIM12, SLC25A42, ISG20L2, ZBTB8A, EWSR1, WEE1, TMX4, IDNK, COG8, MEF2D, DPF2, TUBGCP6, HSF2, WDR6, EIF2AK1, BCAR3, TIGIT, MAPRE1, FRG1, SLA, SREK1, NUTF2, CD34, FERMT3, ZNF175, LPAR2, ITGA5, IQSEC2, MAPK8IP3, ZBTB25, CCL3, KLHL7, SELENOM, ADCY3, CYP2U1, HMGB3, UBE2D3, CCL5, PSMB9, PDK2, NOP16, PRADC1, QTRT2, B4GALT4, PCCB, APOOL, PJVK, FBXO8, ZNF836, ZNF565, CFDP1, SNRPG, NME1-NME2, ALDOA, P4HA2, TOPORS, CTSO, AEBP1, EXOSC3, PPP1CA, PSMD9, BBS10, NME1, MTHFD2, EXOC1, NAB2, KCNJ8, TMX2, UCHL3, NSUN5, ALG10, DNAJB4, SMAD2, KPNA1, ZNF763, LYPLA1, STIL, AHI1, COQ9, ACVRL1, EPB41L5, ZDHHC20, LDHA, TMEM128, HOOK2, LONP2, GLT8D1, PANX2, EPHX1, EPC2, SLC35A1, PSME4, TIPRL, SRSF2, TNRC6A, RBM41, DHCR24, ECD, IFIT1, IKZF1, ZNF615, HCST, SGO2, DMXL1, ATP5ME, LDLR, OSCP1, PRRC2B, CABYR, RPS24, HSPBAP1, AUP1, ATF5, PILRA, PIP4K2C, HVCN1, F11R, TRIM26, FSCN1, FBXO2, ARHGAP32, LTA, RPL7A, CCNB1IP1, MGAT4A, PLEKHF1, CETN2, SLIRP, NUP50, RBM17, MTHFD1L, EPHA1, UBE3C, MRPS5, FRZB, SLTM, RFX7, CCS, CLDND2, LANCL1, PIGV, NFATC3, PTDSS2, REC8, BRI3BP, NUDT15, ZBTB49, FHL3, ZMYND11, THBS3, SNCA, MDH2, BRCA1, ARIH2, ARPC1B, HENMT1, SH3BP1, SLC40A1, DNPH1, RPS6KA2, EID1, MRRF, ARSA, SLC12A4, ZNF358, DSTN, POLDIP3, AHNAK2, FCN1, AP2M1, LDAF1, SYCE1L, PLEKHA5, ZNF548, STOML1, ZNF616, FBXO22, GABPB2, KCNK6, KDSR, ZDHHC12, SLC33A2, ITPR1, CCNL1, DAB2, SAV1, CDK2AP2, MDH1, CPNE8, BICD1, RMP64, ZC3H8, PKP2, RAF1, DUSP5, WBP4, PHF11, TPST1, PIERCE1, BIN3, MORN2, CPE, CLEC2B, MYO6, TGFBR3, CRYL1, GPRC5B, COPS4, DBP, REPS1, DHX8, DSN1, STAU1, NDE1, KPNA2, PGBD2, RPL6, IDS, SORBS3, ORAI1, GPC6, CD99, ABCD1, POLD4, GTPBP4, ROR1, SCMH1, VMP1, OSBPL9, VGLL4, ZNF235, MGAT4B
